Paper: PMC10921603
Gene lists read by software from the paper's tables and supplementary files (Rummagene). Names were converted to human gene symbols, whatever the organism studied; row order is not kept.

Column: 12967_2024_5049_MOESM1_ESM.pdf-1-Marker
Genes (5): LAMP1, TNF, CD4, CD8A, IL2
